Paper: PMC10562304
Source: Rummagene, which extracts columns of genes from supplementary tables. Genes are given as human symbols even where the study used another organism, and not in the table's order.

Column: 10661_2023_Article_11913.nxml--Field_watershed
Caption: Prairie Farm Rehabilitation Administration (PFRA) of AAFC used for watershed and field delineation (Fig. **2**)  Characteristics of the nine fields, SSW and STC watershedF1F2F3F4F5F6F7F8F9SSWSTC
Genes (8): ATP5PF, F2, F3, F5, F7, F8, F9, STC1
